Paper: PMC9858999
Gene lists read by software from the paper's tables and supplementary files (Rummagene). Names were converted to human gene symbols, whatever the organism studied; row order is not kept.

Column: genes-14-00061.nxml--Gene; genes-14-00061.nxml--Unnamed_2
Caption: by substantially higher allele frequencies in African American cases than in African American controls (**Table 4**)  Allele frequencies and counts of 15 EWA stroke-associated SNPs in cases and controls stratified by ancestryGeneGH2ZNF765TPTENBPF1SPATA16DOK7MEP1APRIM2TRGC1DDX31SEC22BPATL1ABO
Genes (12): ABO DDX31 DOK7 GH2 MEP1A NBPF1 PATL1 PRIM2 SEC22B SPATA16 TPTE ZNF765
